Paper: PMC11785956
Gene lists read by software from the paper's tables and supplementary files (Rummagene). Names were converted to human gene symbols, whatever the organism studied; row order is not kept.

Column: 41467_2025_56437_MOESM1_ESM.pdf-6-Atom
Genes (9): F3 C3 F5 C5 F2 C4A PSMD1 C2 ATP5PF

Column: 41467_2025_56437_MOESM1_ESM.pdf-6-Atom_1
Genes (8): C6 SUPT20H C2 C4A C5 C3 C7 PLAC8

Column: 41467_2025_56437_MOESM1_ESM.pdf-6-Atom_2
Genes (8): PLAC8 F9 F7 C12orf57 C9 F8 C7 SUPT20H

Column: 41467_2025_56437_MOESM1_ESM.pdf-7-Atom
Genes (9): C6 C3 C12orf57 F3 C5 C4A C9 C7 F2

Column: 41467_2025_56437_MOESM1_ESM.pdf-7-Atom_1
Genes (8): C4A C7 C5 C9 C12orf57 SUPT20H C6 C3

Column: 41467_2025_56437_MOESM1_ESM.pdf-7-Atom_2
Genes (10): F2 C12orf57 C5 C6 C2 PSMD1 PLAC8 C9 SUPT20H C7
